Paper: PMC11545576
Source: Rummagene, which extracts columns of genes from supplementary tables. Genes are given as human symbols even where the study used another organism, and not in the table's order.

Column: 40104_2024_Article_1111.nxml-Table_1-Genes
Genes (6): AHR, CYP1A1, GAPDH, LYZ, MYC, PCNA
